Paper: PMC7793744
Gene lists read by software from the paper's tables and supplementary files (Rummagene). Names were converted to human gene symbols, whatever the organism studied; row order is not kept.

Column: fnagi-12-601965.nxml--Gene_Symbol
Caption: (4.01-fold), hsa_circ_0050745 (3.61-fold), and hsa_circ_0017728 (3.59-fold), all of which had significant changes of >3-fold (**Table 3**)  The top 10 upregulated and downregulated circRNAs detected by microarray analysis in the AD groupRFXANKTNPO2LTBP4FLNBUBASH3BCAPNS1DHTKD1TRIM24INTS9PRSS57FHOD3HUWE1PRKCSHTAOK3SUPT5HASXL1PLECC16orf62
Genes (18): RFXANK, VPS35L, LTBP4, HUWE1, ASXL1, UBASH3B, PRKCSH, PRSS57, SUPT5H, TAOK3, FHOD3, CAPNS1, TNPO2, DHTKD1, TRIM24, INTS9, PLEC, FLNB
